Gene lists read by software from the paper's tables and supplementary files (Rummagene). Names were converted to human gene symbols, whatever the organism studied; row order is not kept.

Genes (5): IRF6 CD68 MRC1 IFNAR2 CD86
Column: Table1.docx-0-Name

Paper: PMC11772200
